Source: Rummagene, which extracts columns of genes from supplementary tables. Genes are given as human symbols even where the study used another organism, and not in the table's order.

Genes (10): TP53 KRAS APC MARK3 MTOR AKT2 TGFBR2 EGFR SMAD4 AKT1
Column: 1472-6750-11-122-S2.XLS-Sheet1-Target_gene
Caption: exon regions of 10 cancer-related genes from genomic DNA digested with MseI (Additional File **2**)  Additional File 2Oligonucleotide sequences. This file includes the sequences and molecular properties of the capture oligonucleotides  Click here for file

Paper: PMC3280942
